Paper: PMC8925197
Source: Rummagene, which extracts columns of genes from supplementary tables. Genes are given as human symbols even where the study used another organism, and not in the table's order.

Column: main.pdf-4-Person; main.nxml--Person
Caption: Exposure distance and time to infective personB1B2B3B4C1C2C3C4C5C6C7E1E2E3E4E5F1F2F3F4F5
Genes (11): ARHGEF15, C2, C3, C4A, C5, C6, C7, F2, F3, F5, PLEKHM1
